Source: Rummagene, which extracts columns of genes from supplementary tables. Genes are given as human symbols even where the study used another organism, and not in the table's order.

Genes (6): BCL11B, PAX5, CD8A, CXCR5, CD4, CD79A
Column: v1.xml-Table_1-Antibody

Paper: PMC8843235
